Paper: PMC9980234
Gene lists read by software from the paper's tables and supplementary files (Rummagene). Names were converted to human gene symbols, whatever the organism studied; row order is not kept.

Column: media-2.xlsx-SD7-ion_channel_structure_ddg-gene_symbol
Caption: of URVs in each protein-coding gene, across all three epilepsy types and all-epilepsy combined (**Supplementary Data 1**)
Genes (20): CHRNB4, KCNH2, GABRA1, SCN1B, SCN4A, CHRNA4, GABRG2, GABRA5, GABRB3, KCNQ2, KCNAB2, CHRNB2, GABRB2, HCN4, GRIN2A, KCNE3, GRIN1, HCN1, KCNQ1, CACNA1G

Column: media-2.xlsx-SD11b-gene_burden_gge_gwas-gene
Caption: of URVs in each protein-coding gene, across all three epilepsy types and all-epilepsy combined (**Supplementary Data 1**)
Genes (13): GLS, SCN8A, KCNIP2, SCN1A, AP3D1, PTPRK, KCNN2, GRIK1, STAC, BCL11A, RMI1, RYR2, CDK5RAP3
